Paper: PMC7957013
Gene lists read by software from the paper's tables and supplementary files (Rummagene). Names were converted to human gene symbols, whatever the organism studied; row order is not kept.

Column: Table_1.DOCX-0-Annotated_gene
Caption: genome, but it is difficult to visualize such difference using β − value measurement (**Supplementary Figure 1**)  Click here for additional data file
Genes (92): MTHFD1L, PNLIPRP1, SMOC2, ZFHX3, NTRK3, KANK2, ERC1, VAC14, SH3BP5, SALL1, GALNT2, CHSY1, ARMC9, SOX6, AMPD1, HOXC9, THBS1, EMX2, APOB, SPRED3, KCTD2, NFIC, KCNMA1, CD59, TMEM244, KCNMB3, AHNAK2, ZNF596, MAFB, CHST11, MEIS2, GATA3, IFITM1, ABCG1, CDKN3, PRKAR1B, RAI1, KALRN, HOXD3, CRTAC1, MICALL2, RRM2, IFI16, PSD3, FOXC2, ADTRP, LNX1, COL22A1, SRGN, EVX2, CHLSN, LRMDA, ITPRIP, HDAC4, INPP5A, CELF2, PFKFB3, GREB1, SIX2, FAT1, EPAS1, C1QTNF1, LRRFIP1, MAP3K5, TRAF3, TSHZ3, C2orf80, NKD2, TBX5, CUX2, UACA, TBX3, ABCC12, MAD1L1, SLC17A7, WASF3, DMRT1, IGF2BP3, TDRP, SH3BP4, SPSB1, PER2, MPP7, TRIO, ZNF358, SKAP2, BOC, KIF26B, XYLT1, SHOX2, CCR7, CREB5

Column: Table_1.DOCX-1-Annotated_gene
Caption: genome, but it is difficult to visualize such difference using β − value measurement (**Supplementary Figure 1**)  Click here for additional data file
Genes (36): CHST11, SKAP2, DMRT1, GRIK2, KCTD2, CRTAC1, MAFB, KCNMA1, CHSY1, SHOX2, TSHZ3, GATA3, MAD1L1, TBX3, RASA3, MEIS2, SALL1, SULF1, KIF26B, GALNT2, MTHFD1L, SH3BP5, KCNMB3, PRKAR1B, INPP5A, NKD2, CUX2, HOXC9, EN1, SOX6, PSD3, TBX5, HOXA13, HOXD3, SIX2, MICALL2

Column: fcell-09-636291.nxml--Gene_symbol
Caption: 14 putative marker genes with strong evidence for KBD and OA are shown in **Table 2**  Kashin–Beck disease (KBD) and osteoarthritis (OA) associated differentially methylated genes (DMGs)SHOX2HOXD3, HOXA13, HOXC9GATA3KIF26BCHST11COL22A1HDAC4NFICSMOC2BOCSULF1EN1
Genes (11): SHOX2, HDAC4, COL22A1, CHST11, SMOC2, KIF26B, GATA3, BOC, EN1, SULF1, NFIC
